Paper: PMC12709732
Gene lists read by software from the paper's tables and supplementary files (Rummagene). Names were converted to human gene symbols, whatever the organism studied; row order is not kept.

Column: 12885_2025_15267_MOESM1_ESM.xlsx-Table_S1-Table_S1_The_lists_of_primer_sequences
Genes (12): SMYD2 SMYD3 SETD7 NSD2 EZH2 KDM1A ACTB SUV39H2 KMT5A EHMT2 EZH1 SETD1A
